Paper: PMC4240870
Source: Rummagene, which extracts columns of genes from supplementary tables. Genes are given as human symbols even where the study used another organism, and not in the table's order.

Column: 12915_2014_91_MOESM1_ESM.xlsx-Table_S1-Unnamed_1
Genes (128): ABCB7, ABCE1, ACAA2, ACADVL, ACAT1, ACO2, ACOT7, ACSF2, ACSL5, ADAM10, AIFM1, ALDH18A1, ANP32A, ANTXR2, ARF4, ARPC3, ATP2A2, BAX, BCAP31, BPHL, BRI3BP, BST2, C1orf21, C5orf15, CACYBP, CAPZB, CASK, CCNY, CD36, CD37, CD44, CD68, CD74, CD82, CD86, CD9, CDC42SE2, CKB, CLCC1, CLIC1, CMTM7, COPS4, COPS7A, CYFIP1, CYRIB, DAP3, DBT, DCTN1, DLST, EEPD1, EFTUD2, EMB, FAM120A, FCER1G, FTH1, FXYD5, FYN, GAA, GART, GLG1, GNA11, GNAI3, GNAQ, GNPTAB, GRPEL1, HM13, HSD17B12, IGSF8, ITGA4, JAK1, LBR, LGMN, LMTK2, LNPEP, LRRC1, LYN, M6PR, MPP1, MTDH, MTHFD1L, NCSTN, NOS2, NRAS, NRP1, NRP2, P2RX7, PDSS1, PSMB6, PSMD12, PSMD2, PYCR3, RALB, RAP2A, RAP2B, RFX1, RHOB, RPS26, RPS27A, RTN3, SAE1, SCAMP1, SCAMP2, SEC22B, SEMA4D, SLC12A2, SLC15A3, SLC1A5, SLC25A4, SLC3A2, SLC7A1, SLCO4A1, SMC2, SPRY2, STK16, STX12, STX7, SYNCRIP, SYNE3, TFRC, TLR2, TMX3, TMX4, TRPV2, UBE2K, UMPS, VTI1B, ZDHHC13, ZDHHC3

Column: 12915_2014_91_MOESM1_ESM.xlsx-Table_S3-Unnamed_0
Genes (118): ACAA1, ACAA2, ACAT1, ADAM10, ADAM17, AIFM1, AK2, ALDH18A1, ALDH1L2, ANP32A, ARF4, ARPC3, ATP5F1C, ATP5PO, ATP9B, BCAP31, BST2, C5orf15, CANX, CASK, CCNY, CD44, CDC42SE2, CKAP4, CLCC1, CLIC1, CMTM7, COPG1, COPS4, CPD, CYRIB, DCTN1, DNAJC5, ERBIN, FAM120A, FLOT1, FYN, GALK1, GLG1, GNA11, GNA13, GNAI2, GNAI3, GNAQ, GOLIM4, GSTP1, HMOX1, HNRNPA3, HNRNPM, IFITM2, IFITM3, IRGM, ITM2B, JAK1, KIAA0319L, LAMTOR1, LNPEP, LRRC1, M6PR, MAN1B1, MCM2, MCM5, MLEC, MTDH, MTHFD1L, MYOF, NCSTN, NPC1, NRAS, NRP1, NRP2, OXCT1, PALM, PHB1, PPP1CA, RAC1, RALB, RANGAP1, RAP2A, RAP2B, RAP2C, RHOA, RHOB, RP2, RTN3, SCAMP1, SCAMP2, SCAMP3, SCARB2, SCRIB, SF3A1, SLC1A5, SLC25A4, SLC38A2, SLC3A2, SLC6A6, SLC7A1, SMC2, SNAP23, SPRYD7, SRPRB, STK16, STX12, STX7, TFRC, TMEM59, TMX1, TMX3, TMX4, U2AF1, UBE2K, UBTD1, UBTD2, UMPS, VAMP3, VPS35, VTI1B, ZDHHC20
